Paper: PMC6706454
Source: Rummagene, which extracts columns of genes from supplementary tables. Genes are given as human symbols even where the study used another organism, and not in the table's order.

Column: 41598_2019_48663_MOESM2_ESM.xlsx-Supplementary_Table_1-Supplementary_Table_1_Genes_included_in_the_targeted_sequencing_panel
Caption: Supplementary Tables
Genes (20): APC, ATM, BRAF, CDH1, CDKN2A, CTNNB1, EGFR, ERBB2, ERBB4, FBXW7, FGFR3, FLT3, GNAS, HRAS, KDR, KRAS, NRAS, PIK3CA, SMAD4, TP53
